Paper: PMC6662683
Source: Rummagene, which extracts columns of genes from supplementary tables. Genes are given as human symbols even where the study used another organism, and not in the table's order.

Column: 41598_2019_Article_47214.nxml--Protein_name
Caption: mice fed the control diet or the catechin diet was performed. A total of **3**  Fold change of intestinal expression levels of EGCg transporter candidatesJejunumZIP14ASBTCTL4DRADTDSTLAT2NBC1MNKKCC3MCT1
Genes (9): SLC26A3, SLC44A4, ATP7A, LAT2, SLC4A4, SLC26A2, SLC39A14, SLC12A6, SLC10A2
